Paper: PMC11302370
Source: Rummagene, which extracts columns of genes from supplementary tables. Genes are given as human symbols even where the study used another organism, and not in the table's order.

Column: v1.xml-Table_1-CILIOGENESIS_MARKERS
Genes (8): ARL13B B9D2 CCP110 EHD1 IFT20 RAB34 RAB8A SSTR3
